Paper: PMC9338924
Source: Rummagene, which extracts columns of genes from supplementary tables. Genes are given as human symbols even where the study used another organism, and not in the table's order.

Column: 43856_2022_159_MOESM4_ESM.xlsx-Figure_2a-id
Caption: Source data for the figures are provided as Supplementary Data 2, **3**  Supplementary Data 3
Genes (100): TNFSF10 PRF1 LGALS7 MRC1 ARG1 FGF2 ELANE HLA-A CD3D CD40 FAP COL1A2 MMP1 CR2 LAMB3 TAPBP HLA-DMA CD79A FN1 COL6A1 MCM6 HLA-DPB1 IDO1 PAX5 CCL5 IL4I1 HLA-B MS4A1 CA9 COL4A1 CD177 MMP7 PLK1 CD3G COL3A1 CYBB GZMK CD79B FBLN1 MMP9 LUM VTN ENG MPO MIF VSIR ACTA2 STAP1 CTSG VCAM1 HLA-DRB1 CCNB1 TAP2 IL1B MMRN2 HLA-DQA1 PDGFRB HLA-DPA1 CD19 CD68 CXCR4 PRTN3 COL6A3 CD22 MCM2 HLA-DRA PTGS2 HLA-DQB1 HLA-DMB GZMA TGFB1 AURKB TNFRSF13C CD8A COL6A2 COL5A1 B2M PGLYRP1 LAMC2 MKI67 CD163 CDK2 HLA-C ZAP70 CD5 TNC PLOD2 MMP3 LRP1 MMP2 MMRN1 VWF TAP1 CD70 IRF5 MMP12 CD248 LGALS9 COL1A1 LAMA3

Column: 43856_2022_159_MOESM4_ESM.xlsx-Figure_2b-T_Index
Caption: Source data for the figures are provided as Supplementary Data 2, **3**  Supplementary Data 3
Genes (42): DHRS7 LAMC2 TNC ITGB1 SERPINH1 COL5A2 P4HA2 PTK7 LTBP1 MMP2 OCIAD2 APP MMP1 STON2 SERPINE1 ACTN1 PDLIM7 LAMB3 COL1A1 CD99 CD63 ITGA5 IGFBP7 PLOD2 TGFBI ANXA5 SLC39A14 COL4A2 ITGA6 LAMA3 FKBP9 GALNT2 CALU GJA1 TMED9 MFAP2 HTRA1 C1S THBS1 MMP10 MT2A F3

Column: 43856_2022_159_MOESM4_ESM.xlsx-Figure_4a-Node
Caption: Source data for the figures are provided as Supplementary Data 2, **3**  Supplementary Data 3
Genes (20): C3 CPB2 F11 SERPING1 F10 PLG A2M C2 C5 SERPINA5 CFI F12 F3 SERPINA1 FH KNG1 F9 F5 KLK4 SERPIND1

Column: 43856_2022_159_MOESM4_ESM.xlsx-Figure_5a-Kinase
Caption: Source data for the figures are provided as Supplementary Data 2, **3**  Supplementary Data 3
Genes (22): STK3 JAK3 SRC VRK3 LCK TRIO MAP4K2 RPS6KA4 DDR1 AKT2 PTK7 ZAP70 HCK YES1 PAK2 CDK12 CAMK1D GRK2 BRD3 STK24 STK4 CSNK1D

Column: 43856_2022_159_MOESM4_ESM.xlsx-Figure_6a-T_Index
Caption: Source data for the figures are provided as Supplementary Data 2, **3**  Supplementary Data 3
Genes (63): FGG TUBB3 BST1 PLAT ITGA2B CPB2 NNMT C1S RXRA HBA1 DPP4 IL1B KLKB1 CA12 ITGB3 COL2A1 F10 FTL F11 C3 FCGR3A PLG F3 PSMB5 C4B FGB FN1 COL3A1 CA2 F5 PROS1 MMP9 F12 F13A1 SERPIND1 F9 EGFR MRC1 C5 TUBB1 COL1A1 ELANE CA1 MGAM HBB APP SERPINE1 F2 CA9 FGA CAT PDGFRB F13B APOC3 ALAD C4A CXCR4 BLVRB ACTN1 C1R SERPINC1 CDA ANXA3
